Paper: PMC4567512
Source: Rummagene, which extracts columns of genes from supplementary tables. Genes are given as human symbols even where the study used another organism, and not in the table's order.

Column: v1.xml-Table_1-Gene
Genes (5): APC, BMPR1A, MUTYH, PTEN, STK11

Column: v1.xml-Table_2-Closest_Gene
Genes (24): CCND2, CDH1, CDKN1A, CHEK2, FADS1, GPR143, LAMA5, LAMC1, LRIG1, MLH1, MYNN, NOS1, NXN, PITX1, POLD3, POU2AF3, PREX1, RHPN2, SH2B3, SLC22A3, SMAD7, TCF7L2, TMEM91, VTI1A

Column: v1.xml-Table_2-Putative_Gene_Targetc
Genes (36): ATF1, BMP2, BMP4, CCND2, CD9, CDH1, CDKN1A, CHEK2, CTNNB1, DIP2B, DUSP10, EIF3H, FEN1, GATA3, GREM1, LAMA5, LAMC1, LRIG1, MLH1, MYC, MYO1B, NKX2-3, NOS1, NXN, PITX1, POLD3, POU2AF3, PREX1, RHPN2, SH2B3, SHROOM2, SLC22A2, SMAD7, TCF7L2, TGFB1, VTI1A

Column: v1.xml-Table_3-Implicated_Genes
Genes (9): CD9, DIP2B, DNMT3B, EIF3H, LRIG1, PLCB1, PREX1, RHPN2, SLC22A2
